Paper: PMC9369176
Source: Rummagene, which extracts columns of genes from supplementary tables. Genes are given as human symbols even where the study used another organism, and not in the table's order.

Column: ijms-23-08725.nxml--Gene
Genes (27): ALG13, ALG2, B4GALT1, CAD, COG4, COG5, COG7, DPAGT1, EXT1, EXT2, FUT8, GMPPB, GNE, MAGT1, MOGS, MPI, NANS, PGM1, PGM3, PIGA, PMM2, SLC35C1, SLC39A8, SRD5A3, ST3GAL3, ST3GAL4, ST3GAL5
